Paper: PMC11333699
Source: Rummagene, which extracts columns of genes from supplementary tables. Genes are given as human symbols even where the study used another organism, and not in the table's order.

Column: 13555_2024_Article_1233.nxml-Table_1-Molecular_type
Genes (20): NOTCH2, SMO, CFB, LATS1, PTPN14, EXOSC10, SOD2, CD274, EGFR, S100A7, TERT, MYCN, NOTCH1, PPP6C, PTPRD, CTCF, KNSTRN, CDKN2A, SUFU, PTCH1
